Paper: PMC7131892 (part 137 of 222)
Gene lists read by software from the paper's tables and supplementary files (Rummagene). Names were converted to human gene symbols, whatever the organism studied; row order is not kept.

Column: NIHMS1554664-supplement-Sup_DataSet_4.xlsx-GO_PD_FB-Unnamed_70
Genes (101): AP2A1, ATCAY, ATP2A1, AXL, BMP7, BNIP3L, BPGM, C1QBP, CACNG8, CALM1, CARD8, CATSPER3, CCAR2, CCDC136, CCR5, CDK5R2, CDYL, CHCHD4, CPT1C, DCSTAMP, DDX23, DIDO1, DNAJA3, DNAJB4, DUS4L, DUSP15, DVL1, DYNC1I1, DYNLL1, EGLN1, EPB41, EPB41L4A, EPHA2, EPO, ERFE, F2R, FAM111A, FARP1, FBP1, FBXL5, FBXO11, FBXO7, FGF8, GDF1, GRK2, HBZ, HIKESHI, HIP1R, HIPK3, HK1, HP1BP3, HPS5, ICAM1, IL1RN, INTS7, KLHL22, LAX1, LGR4, LRRK2, MED31, MLYCD, MXI1, NFE2L1, NT5E, NTRK3, NUP153, OSBP2, OSBPL9, PARN, PBX3, PID1, PLA2G7, PLAA, PLXNB1, PRKAA1, PRMT6, RAMAC, RB1, RDX, SDR42E2, SEPTIN7, SF3B3, SFRP4, SFRP5, SHISA7, SLC17A8, SLC19A2, SMAD3, SMURF2, STAC, SUMO1, SZT2, TDRD12, TFPI2, TIMP3, TMBIM6, TNFRSF10A, TNPO2, TSPAN14, TUBA1A, XPO1

Column: NIHMS1554664-supplement-Sup_DataSet_4.xlsx-GO_PD_FB-Unnamed_71
Genes (100): ADCYAP1, ADPGK, AGRN, ALDOB, ANGPT4, ANXA7, ARF1, ARG1, ARRB1, ASAP1, ATP1A1, ATP5IF1, BAP1, BCL10, BMP4, C2CD3, CCL2, CCL21, CDC25B, CDK10, CDYL, CHD5, CIAO3, CNN1, CORO1C, CTBP1, CTSV, CXCL12, DHTKD1, DMC1, DNAH10, DNAJB6, DYDC1, ECI2, EPO, ERCC2, GCDH, GJB2, GNA12, GPR37L1, HERC6, HOXB7, HOXD10, ING1, ING5, INPP1, INTS3, JAM3, KAT2A, KAT6A, KYAT1, LCN12, LEMD3, LMX1A, LOXL1, LRP10, LSM1, MAP4K1, MSX2, MUL1, MYH8, NLRP10, OGDH, OTP, OTUB1, PCMTD2, PDGFB, PDPN, PGM2L1, PIBF1, PITX3, PKN1, PLPP5, PPP1R3D, PRPF40A, PSMA3, PTCH1, PTF1A, PTN, RAB11FIP3, RAB5C, RPS2, RPS3, SDR42E1, SH3BP5, SLC36A3, SLC5A10, SLC6A9, SLIT2, STARD9, STIL, SYT15, TBC1D17, TBCD, TGFBR1, TNN, UBE2B, USP46, VAMP8, VWF

Column: NIHMS1554664-supplement-Sup_DataSet_4.xlsx-GO_PD_FB-Unnamed_72
Genes (99): ABCD2, ABCG2, AIP, AK8, ALB, AMPD3, AOX1, APPL1, AREL1, ASH2L, ASPN, ATP8B3, AUH, BBC3, BIRC2, CABYR, CD274, CDK1, CHD1, CHTF8, CNTD1, CYLD, CYP27C1, DCUN1D5, DDO, DHX58, DKK1, DUSP16, EFNA3, EGR1, FER, FERMT1, FZD9, GAS6, GCM1, GDF15, GRPEL2, HERC5, HIBADH, HK2, HSPB1, IL23R, ILK, INPP5F, IRS2, ITSN1, KCNE3, KIF3B, LCMT1, LGMN, LHCGR, LIME1, LRRC4B, MAG, MAPK11, MYH10, MYL3, MYO1C, NF1, NOD1, NPAS2, NR2C1, NRGN, NUBP1, NUP85, PARK7, PDGFB, PDLIM5, PELI2, PKP4, PLK2, PPFIA1, PPP2R3C, PPP4R1, PRKAG1, PTEN, PTPN6, RASAL3, RND2, RNF43, SACS, SART1, SDC4, SHROOM3, SIMC1, SLC36A2, SOD1, SP1, TAB1, TCTN2, TDRD3, THPO, TMED3, TOPBP1, TP53, TRMT61B, TSKS, XCL1, ZC3H8

Column: NIHMS1554664-supplement-Sup_DataSet_4.xlsx-GO_PD_FB-Unnamed_73
Genes (99): AAAS, ADTRP, AKR1C3, ALOX12, ANPEP, APOD, ARHGEF7, ASH1L, BABAM2, BRAF, CALM1, CCL25, CD226, CDC25A, CDKN1B, CDKN3, CENPX, CHMP2B, CKS1B, CNOT1, CPLX3, CSF3, CSKMT, CXCR1, CYP4F2, DDN, DGKI, DHX30, DNAI3, ENG, ETS1, FARP1, FGD4, FOXB1, GEMIN4, GOLGA4, GPD1, GPR37, HK3, ITSN1, KIF13B, KIT, KLHL29, LAMTOR3, LRRK2, MAP3K20, MAPK7, MAPRE1, MDH1B, MED1, MGA, MICALL2, MYBPH, MYLK3, NCOA1, NCOA2, NIPBL, NOTCH1, NUDT19, P2RX1, PELI2, PFDN5, PIN1, PLEKHA8, PLOD3, PLPPR1, POLR2D, POMT1, POU2AF1, PPARA, PPEF2, PPP1R17, PPP1R1B, PRKAG2, PRMT5, PSMD9, PTPRN2, RAB1A, RELA, RPL13A, S100A13, SERPINA4, SHISA6, SLC24A5, SLC25A2, SLC6A3, STAT5B, SYDE1, TBX2, TGFB1, TMEM108, TOP3A, TRIM46, TTPA, VPS4A, WDR83, WNT3, XYLT1, YWHAG

Column: NIHMS1554664-supplement-Sup_DataSet_4.xlsx-GO_PD_FB-Unnamed_74
Genes (94): ACSBG1, ADH7, AMIGO1, ANAPC11, ANKRD27, ANXA1, ATP5PO, ATXN7L3, BECN1, BMPR1A, C1QBP, CACNA1H, CCL2, CDK1, CHMP5, COPS7A, DDHD1, DDIT4, DNM3, ENTPD5, EPHA5, ERFE, FANCC, GCH1, GDF11, GHRHR, GHSR, GOLGA2, GRAP, GTF2H3, HMGB1, HNRNPLL, ID4, IDH1, IL18, ITGB1, KBTBD7, KIF26B, LEF1, LSM10, MANBA, MCMDC2, MYBPC3, MYH10, NCOR1, NDEL1, NOP53, NTRK2, OPTN, PAPLN, PDGFD, PHB1, PHYH, PIP4K2A, PMPCA, PODNL1, POLR2K, PPARA, PPARG, PPP1R9A, PRDM2, PRICKLE1, PRKAA2, PTPN6, PXYLP1, RGCC, RNF207, RPL23, RUVBL1, SACK1D, SERPINE1, SETDB1, SLC45A3, SLC4A5, SMARCC1, SORBS1, SOX4, SRF, STK31, SYT15, TCL1A, TERT, TEX101, TF, TGFBR1, TGFBR2, TPM1, TSHZ3, UBXN2A, VAMP2, VTN, XCL1, YWHAE, ZFAND2B

Column: NIHMS1554664-supplement-Sup_DataSet_4.xlsx-GO_PD_FB-Unnamed_75
Genes (94): ACBD5, ACVR1B, ADIPOQ, ANXA6, APBA1, APOA2, ARHGDIA, ARK2C, ARRDC4, AVIL, BPNT2, C5, CA4, CAMK2G, CCL7, CCNB1IP1, CCR1, CD96, CEP120, CLTC, CPE, CPLX3, CRYAB, CTH, CYP4A11, DNAJB1, DNMT3B, ELP3, ENO4, FBXO5, FGF8, GFRA2, GFRA3, GIP, GRK6, GTF3C5, H1-8, HAP1, HDAC2, IGF2BP1, IL6, INHBA, INPP1, IQCB1, KCNIP1, KIF15, KNG1, MFF, MYBPH, NFKB1, NPM2, NR1D2, NUBP2, NUP214, NUP93, PARP4, PARP9, PDHA2, PHF21A, PIK3R2, PPEF2, PRKAG2, PSMD4, PSME2, PTN, RBMS3, RELA, RNF170, S100A8, SETMAR, SLA, SLC6A9, SNRPE, SNX21, SOD1, SOX9, SREBF2, STAT3, STYXL1, SUZ12, TELO2, TGFB2, TRIM22, TSC1, UBE2N, UCN, USP5, VAMP2, VDR, VEGFC, WFS1, XCL2, ZNF205, ZW10

Column: NIHMS1554664-supplement-Sup_DataSet_4.xlsx-GO_PD_FB-Unnamed_76
Genes (94): ACBD5, ACOXL, ADAM17, ADH4, ADORA1, AKR1C3, AKT1, ANGPT1, ATR, AURKA, BAG5, BIRC2, BMP2, BMP7, BST1, C14orf39, C5, CASP9, CAV1, CCL2, CCNB1, CD40, CEP83, CHMP2A, CNTNAP2, CSNK1D, CTSH, DNALI1, DTL, DUSP2, EFHC1, EFNA1, ETV5, FANCI, FBXL15, FUS, GATA4, GDAP1, GNA14, HK2, HRG, HSPA4, IL2, IL22RA2, IL36G, IL6, ITGB2, KATNAL1, LIN7C, MAP2K1, MAP3K1, MED23, METTL14, MMP9, MTOR, NET1, NEUROG3, NPLOC4, NTRK2, OGDHL, PARP16, PFKFB3, PGAM2, PLA2G2C, PLPP6, PLXNB1, PMAIP1, PMEPA1, PNPO, PROP1, PRPF39, PTCH1, RAPGEF1, RLF, RNF2, ROCK2, RPS27A, RSPH1, SETD7, SIPA1L3, SLC36A1, SLC6A17, SMO, SNX3, SPATA6, STK38, SUCNR1, TAF5, TAF7, TRIM2, UBQLN4, VAMP2, VILL, YIF1B

Column: NIHMS1554664-supplement-Sup_DataSet_4.xlsx-GO_PD_FB-Unnamed_77
Genes (90): ADAP1, ADORA1, ANKRD1, ARL2BP, ASPN, ATP5F1A, BAG2, BATF3, BMPR2, BNIP3, CARD16, CCL8, CDC25B, CDC25C, CHCHD2, CHMP1A, CRHBP, DBNL, DCTN2, DKK1, DRD2, EIF6, ESM1, FAF1, FLOT2, GGA3, GNAQ, GSR, HSD17B1, IFT74, IGFBP4, IL11, IL1RN, IL31RA, INTS4, IREB2, JUN, KASH5, KIDINS220, KIF6, KLHL7, LAMB2, LMAN2, MAP3K8, MAPT, MARCHF6, MTX1, MVK, MYBPC3, NCOR1, NCOR2, NWD1, PAXIP1, PDP1, PERP, PGK2, PI4K2A, PIN1, PLA2G2A, PLD6, PLK4, POLE, PPIF, PRAM1, PRKAR2A, PROP1, PRRT2, R3HDML, RBBP5, RCOR1, RPAIN, RPS2, RPS3A, SENP6, SHANK3, SKIL, SLC22A5, SLC25A19, SLC2A6, SNRPE, SQSTM1, STIP1, STK4, SYDE1, TBP, TCIRG1, TPX2, VGLL2, WDPCP, ZPR1

Column: NIHMS1554664-supplement-Sup_DataSet_4.xlsx-GO_PD_FB-Unnamed_78
Genes (86): AADAT, ABLIM3, ACTR8, ADTRP, AKT1, AP5S1, APOE, APTX, ARF4, ASPSCR1, BIRC7, BMP7, CACNA1H, CBL, CCL1, CCN1, CCNH, CDK5R1, CKAP5, CSPP1, DLG2, DNAJB14, DR1, DUSP22, ERMN, ESYT3, FBP1, FCER1G, FGB, FGF19, FHOD1, GGCX, GLRA1, GPI, GREM1, GSTM3, GTF2E1, HAND1, IL36A, INHBB, INS, INSR, KIF27, KIF3B, KLHL22, KPNB1, LIMD1, LRWD1, MCRS1, MEIOC, MLEC, MSC, NHERF4, NSFL1C, NUS1, PAWR, PBLD, PCDH15, PEDS1-UBE2V1, PFKL, PIK3AP1, PLA2G2E, PRKAR1A, PRKN, PURB, RNF138, RNF145, RUVBL2, S1PR3, SBK3, SF3B3, SLC25A23, SLC26A3, SLC28A3, SLC37A4, SPOCK2, SSU72, SULT2A1, TBC1D14, TBL2, TOP3A, TREM2, TRIM28, UBC, VEGFA, ZNF831

Column: NIHMS1554664-supplement-Sup_DataSet_4.xlsx-GO_PD_FB-Unnamed_79
Genes (88): ACRBP, ADAM30, ADAMTS12, ADORA2A, AGFG2, AKR1B10, ANGPT1, APC, APOA2, ARNT, AVP, AVPR1A, BECN1, BIN1, BIRC5, BIRC7, BPNT1, CA9, CDK5, CHMP4B, CSNK2A3, DAP, DCUN1D3, DZIP1, FARP1, GATA2, GATA4, GCDH, GEN1, GRB2, GTF3C6, HMGCR, IL36RN, JAK2, KCNMB1, KIF7, KLHL3, KMT2A, LRRK2, LUC7L2, MAP2K6, MCRS1, MDK, MED1, MIF, MTMR4, MYO10, NKX2-6, NLGN1, NLRP7, NME6, NQO1, PGD, PGM2L1, PPARD, PPP1R9B, PPP2CB, PRKD2, PRNP, PROC, PROP1, PRPF40A, PYGO2, RAC1, RACGAP1, RAN, RORC, RPL11, RPS24, RPS6KB1, SLC34A3, SLC45A1, SNAI1, SNAP29, SPOCK1, SSNA1, SUB1, TBX15, TDRKH, TMED10, TOMM20, TRIM16, TRPM4, TYSND1, UBXN1, UGDH, USP3, USP4

Column: NIHMS1554664-supplement-Sup_DataSet_4.xlsx-GO_PD_FB-Unnamed_80
Genes (87): ABL1, ACCS, ACOT8, ACRV1, AGAP3, ALDH1A3, ALOX15, ALPI, AMBRA1, APOD, ARID3B, ARNT, BCL10, BPGM, CEP97, CPTP, CSNK2A1, DDX5, DNAJB7, ERCC2, ERCC4, ETHE1, FAAP20, FAM162A, FCRL3, GNRH1, GNRHR, GOLGB1, HBZ, HECTD3, HOMER1, IFT27, IHH, IL36B, ILK, KIF11, KIT, LAMTOR3, LATS1, LDHC, LRRFIP1, LTBP3, MAPK13, MCMDC2, MPC2, MTOR, MYO5B, NBR1, NIFK, OC90, PARL, PDLIM1, PEA15, PPP2CA, PPP2R3C, PPY, PRKAR1A, PRKCA, PTEN, PTPN11, PYCR1, RAD51B, RASA1, RNF217, SEMA5A, SENP5, SIRT1, SLC12A8, SMAD5, SMN2, STAM, STXBP3, TAOK3, TBC1D13, TGFB1, TMEM175, TMOD1, TMOD3, TNIK, TP53, TRIB3, TSC1, UTP23, VASH2, VNN1, WDR48, WDR5

Column: NIHMS1554664-supplement-Sup_DataSet_4.xlsx-GO_PD_FB-Unnamed_81
Genes (86): AGAP2, AGL, AMIGO1, APOC3, ARHGAP21, ARNT, ARPC5L, ARRB1, ATG13, ATP1A1, AUH, AURKC, CDK5RAP1, CDK5RAP2, CEP192, CEP63, CIB1, CRYAB, CRYZL1, CST9L, CXCL12, DAO, DDI2, DEDD, DGKI, DGKQ, DHTKD1, DNM3, EPHB1, ETNK2, FGD2, FGF18, FMC1-LUC7L2, GAK, GAPDH, GNG3, GPD1, GRM1, GZF1, HAUS4, HDAC1, HDAC2, HMGCR, HSF1, IFT57, IL38, INO80D, IPO8, KIFC2, KREMEN2, MACROH2A1, MAPK10, MAPK8IP3, MEGF8, MTA1, MYO1B, NDEL1, NHERF1, NOD2, NRP1, OGDH, ORM1, PHACTR2, POLR3H, POU3F2, PPP1CA, PRDM15, PRKCI, RB1, RCBTB2, RGMB, RMI1, SET, SLC5A8, SLC7A10, SMARCB1, SMURF2, SPINK1, SQSTM1, STAR, TEX19, TFDP2, TNFSF13, TRIM36, UBR4, VASN

Column: NIHMS1554664-supplement-Sup_DataSet_4.xlsx-GO_PD_FB-Unnamed_82
Genes (85): ABRAXAS1, ATN1, BIRC2, BMAL1, CALR, CAPZA1, CCKBR, CD68, CDC50A, CDK4, CELF3, CNIH2, CRH, CST3, CTC1, CTNND1, CUL2, CX3CR1, CYP3A7, DGKI, DRD1, EZR, GADD45B, GDF9, GTF3C2, HAS1, HIRA, HSPB1, HTR2A, HTRA2, HYAL4, IL12B, IL33, JAK1, JCAD, KAT2B, KIF23, KIF24, KIF5B, KMT2D, LONRF1, LRRK2, MADD, MVD, NIN, NLRP3, NME9, NMU, NUMA1, NUP62, OVOL2, PER2, PKLR, PLIN5, PPM1K, PRMT8, PSMD14, PYDC2, REC114, RGCC, RPS3, RPS6KA4, RSPO3, RUVBL2, SETD7, SIAH2, SKIL, SLC2A2, SNCA, SOD1, SP1, SRR, SUPT7L, TBC1D12, TDG, TLN1, TNIP1, TOMM5, TTBK1, UBE2D3, UBE4B, YIF1A, ZBED3, ZFYVE27, ZNF335

Column: NIHMS1554664-supplement-Sup_DataSet_4.xlsx-GO_PD_FB-Unnamed_83
Genes (85): ACAD10, ACOX1, AMOTL1, ARNT, BCL11A, C1QTNF2, CABP1, CARD18, CCL21, CCT5, CD81, CDC25A, CDKN1B, CHEK2, CNIH2, CRKL, CST4, DCUN1D2, DDIT4, DHODH, DNAJB8, DNAJC7, DPYSL5, EGFR, F3, FOLR1, FZD5, GBP2, GIT1, GRIN1, GSN, HDAC2, HDGFL2, HJV, HSPE1, IFIH1, INS, KCNJ11, KIAA0586, KNG1, LDLR, LGR6, MAP3K12, MAX, MDH2, MET, MIXL1, MTOR, MTX3, MYO1H, MYO7A, MYPN, NCOA6, NCOA7, NF2, ODF2, OGN, PF4V1, PHIP, PIWIL3, PKIB, PPBP, PRKAG1, PRKAR2A, PTPN22, RDX, RNF111, RPRD2, SLC52A1, SLC6A4, SNX25, SOX10, SPARC, SPIN1, STK24, STRBP, SYK, TAF1B, TEKT2, THRB, TMEM216, UBE2D2, UBXN2B, UNC5C, YEATS2

Column: NIHMS1554664-supplement-Sup_DataSet_4.xlsx-GO_PD_FB-Unnamed_84
Genes (82): ACTR2, ADM, ALAD, ALDH2, ANGPT1, ARHGAP18, BACC1, BCCIP, BMAL1, BPNT1, CAB39, CALCA, CD36, CNOT6L, CSF1R, DCP1B, DDN, DDT, DDX17, DHCR24, DNAAF10, DNAH12, DYRK3, F2RL1, FLT1, FOLR1, FOLR3, FRMD6, GAPDH, GDAP1, GNGT2, GOLGA1, H2AX, HDAC1, HDAC2, HOOK2, HRG, HSPB1, IFNA21, IGFBP3, IL12A, IL2, INO80B, INPP5F, JAM3, KANSL1, MAP3K5, NAPRT, NCAPD3, NF1, NPRL2, NR1D1, PCSK4, PDHB, POLR2H, PPARA, PPM1M, PPP1R9A, PRKN, PSMB5, RAB1B, RNF166, RNF168, RUNDC3A, SERPINC1, SHC1, SLX4, SOD3, SPOCK2, SPRED1, STIP1, SYT4, TERT, TIMM22, TMC8, TRIM21, TUBB4B, WARS1, WFDC2, XRCC6, YIPF2, ZC3H12A

Column: NIHMS1554664-supplement-Sup_DataSet_4.xlsx-GO_PD_FB-Unnamed_85
Genes (81): ALDOA, APEX1, ARHGEF10, ARIH2, ATRIP, B2M, BEND6, BMPR2, BOLL, CAMP, CBL, CBLB, CBLIF, CHMP1A, DCTN2, DMTN, DRD2, EFHC1, ENTPD5, EPC1, FABP5, FAM162A, FBF1, FBXO5, FBXW5, FOXP2, GLRX3, GNA12, GNA13, GNG8, GPR65, GREM1, HOXC4, ICE1, IL23A, ITPKB, LAMB2, LMAN2, LRP4, LRRC38, MAPT, MCMBP, MDFIC, MEI1, MEOX2, MSTN, MTCL2, MYPN, NOG, NUP98, OGFOD2, OSM, PARK7, PARN, PAXIP1, PDE4B, PEX13, PPARGC1A, PSAP, PTPN2, RAP1A, RAPGEF2, RGCC, RGS9, RNF38, SFPQ, SIAH1, SLX4, SMC3, SOSTDC1, SPINT3, SPRY2, ST14, STAT3, TCF20, TCHP, TRIM5, UBAP1L, UBLCP1, USP34, WNT5A

Column: NIHMS1554664-supplement-Sup_DataSet_4.xlsx-GO_PD_FB-Unnamed_86
Genes (78): ABL1, AGT, AKAP3, ANKS1B, AP2A1, APC, BBS4, BLMH, CA3, CALR, CHAD, CISH, CRYAB, CXCR6, DYNC1H1, EFNA1, EME2, ENO4, EPB41, EPPIN, EPS8, F3, FBXO44, FEZF1, FICD, FNDC4, FOXO1, GAPDH, GAS2, GHRL, GNG4, HSPA8, HTR1B, IFNA6, IL21, IMMP2L, INTS1, ITGAM, ITPRID2, IVNS1ABP, KAT2A, LAMTOR2, LMX1A, LTA4H, MAPK1, MAPK14, MAPK3, MYO1D, OTUD4, PARK7, PDPK1, PEX11G, PFKFB3, PFKM, PHACTR1, PROCR, RBFOX2, RBSN, RIT2, RNF111, RUSC1, SLC25A38, SLIT3, SPAG8, SPIB, STAT6, SUN5, SYCP2, TAF12, TBC1D9, TGFBR1, TPM1, TRAT1, TSC1, VCP, WNT5A, ZFP36L2, ZNF277

Column: NIHMS1554664-supplement-Sup_DataSet_4.xlsx-GO_PD_FB-Unnamed_87
Genes (78): ABI1, ABRAXAS2, AGT, AKAP8, AXIN1, BBS4, BTRC, CAPN11, CCKBR, CD46, CDC42EP2, CDK1, DEDD, DNHD1, DNLZ, DRD3, EGR1, EIF4G1, EP300, ERRFI1, FBXL13, FGF2, GCNT2, HOXD9, IFT52, JAKMIP1, KCNAB1, KMT2D, KSR1, LDHB, LYAR, MAPT, MCFD2, MED6, MYLK3, NADK2, NCOA6, NDFIP1, NOD2, NR5A2, NRG3, OGDHL, OPRM1, P2RX3, PDGFB, PDK1, PDLIM5, PDP1, PGK2, PHACTR2, PHAX, PIK3CA, PINK1, PIWIL2, PRKN, PTCH1, RACK1, RAD17, RASSF7, ROBO1, RPS6KA1, RTN4, RUSC1, SFI1, SHROOM3, SRC, STARD4, STXBP4, SULT1E1, TBC1D19, TXN, UCHL5, UNC119, USP14, VEGFA, WFIKKN2, WNT10A, ZFAND5

Column: NIHMS1554664-supplement-Sup_DataSet_4.xlsx-GO_PD_FB-Unnamed_88
Genes (76): AADAT, ALDH5A1, ALDOA, ATF2, AURKC, BIRC2, BRD7, CALCA, CARHSP1, CCN2, CDC20, CDC25B, CEP290, CHRNB4, CXCL9, DISC1, E2F8, EME2, FAF2, FBP1, FNIP1, GATA3, GPD1L, GPR88, IL12B, IL1R2, INSR, INTS8, IST1, KLK5, KNL1, LIAS, MAPK14, MAPT, MMRN2, MYLK3, NCAPG2, NKX3-1, NME1, NPAS2, NT5M, PARK7, PDILT, PEX7, PLAU, PRKCB, PRMT5, PRPF19, PTH, PTK2, PYCARD, RANBP1, RANBP6, RAPGEF2, RCOR3, RNF138, RPLP1, SCYL2, SLC19A3, SMAD4, SMARCA5, SORT1, STC1, SYVN1, TAB1, TAF13, TCAP, TP53, TPM1, TRADD, TRIM46, TRPV1, TTC7B, UBE2L3, ZER1, ZNF580

Column: NIHMS1554664-supplement-Sup_DataSet_4.xlsx-GO_PD_FB-Unnamed_89
Genes (75): ACMSD, ACOX2, ACTC1, APOD, AQP1, ATAD2, B3GAT1, CBL, CCNE1, CD40, CLN8, CSK, DCTN1, DHCR24, DNAH2, DNM3, EIF6, ELMOD1, F13A1, FBXO21, FGF8, FSHR, GHR, GMDS, GPR37, H3-5, IFT172, IL17F, IL20RB, INHBE, IRAG2, JUP, KIF3B, KLF16, KLK7, LAMTOR5, LARP1, LDHAL6B, MACROH2A1, MAD2L2, MAK, MAPK3, MFHAS1, MYO1C, MYOM3, NDUFA13, NOD2, NT5DC2, PARP16, PDLIM5, PHKG2, PLA2G3, PLCD3, PLK4, PLXNB1, POLR1G, PRLR, PROC, RAB4B, RGS19, RNF169, RPTOR, SCEL, SIX3, SNAPC3, SNW1, SPIRE2, TAOK2, TOR1A, TRIM58, TWIST1, UBXN1, USP35, WDR35, WNT5B

Column: NIHMS1554664-supplement-Sup_DataSet_4.xlsx-GO_PD_FB-Unnamed_90
Genes (76): ABL2, ADAM17, APAF1, APBB3, ARHGAP32, ARHGDIB, ATP1A1, BCL10, BCL2L1, BMP5, BSG, BTBD18, CASQ1, CCNF, CDKN1B, CDYL2, CEMIP, CHRNB2, CLEC14A, CMTM3, CREB3L1, CSNK1G3, DOK5, DYNLT2, EPHA4, FBXO40, FGF1, FOXA2, FZD4, FZR1, GADD45A, GNG12, GTF2A1, IGF2BP1, IL13, ILK, IQGAP1, KLHL36, KNG1, LMBRD1, LPAR1, MAPRE1, METTL18, MTOR, MYC, NEDD9, NLRP7, NME2, NNT, NUP54, PACRG, PARK7, PBLD, PLCZ1, PTPN9, RALB, RPIA, SIAH1, SLC31A1, SLC45A3, SREBF2, ST3GAL4, SUN2, TAF1L, TCTN1, THAP1, TMED9, TMEM150A, TNFAIP3, TREX1, UBL4B, VAMP8, WFDC1, YY1, ZNF541, ZYG11B

Column: NIHMS1554664-supplement-Sup_DataSet_4.xlsx-GO_PD_FB-Unnamed_91
Genes (76): A2M, ABHD2, ACTA1, ADIPOR1, ADORA1, AGFG1, APLF, ARRDC3, BCL2L11, BIRC7, BMPR2, BPGM, CALM2, CC2D1A, CENPS-CORT, CEP43, CERT1, CMTM2, CPT1C, CREB1, CTNND1, DNAH14, DTX3L, E2F1, EGR2, ELK4, EPS8, FBXO11, FBXO5, FOXC2, GNG5, HKDC1, HMGCR, HRG, INS, KMO, LRRK2, MAP3K7, MAPK7, MEFV, MYC, NANP, P4HB, PDHX, PEF1, PFN1, PHB2, PLXNB2, PPARD, PPP3CA, PRKCG, RAB5A, RBM15, REPIN1, RGS2, RIPK2, SLC50A1, SNAPC4, STBD1, TBC1D30, TGFB1, TNFRSF10B, TNIP2, TNR, TOM1L1, TPM3, TRIP11, TTLL1, UCHL3, USP19, VCAM1, WDR81, WNT5A, YAP1, ZNF385A, ZNF451

Column: NIHMS1554664-supplement-Sup_DataSet_4.xlsx-GO_PD_FB-Unnamed_92
Genes (75): ADAMTS16, AGXT, AGXT2, APEX1, ASH1L, ASPSCR1, BAALC, C1QBP, CD164, CDC42BPA, CEP43, CFDP1, CHAF1B, CHP1, CLDN1, CSNK1E, CXCL8, CXCR2, DUSP22, EEF1AKMT3, EIF2AK3, EIF4A1, ESPNL, ETFDH, FBXW12, FZD5, GATA2, GRID2IP, GSC, GTF3C3, HECW2, HK1, INAVA, ING5, KAT2B, KIF13B, KIF18B, MAPK14, MEI4, MERTK, MVK, MZB1, NDEL1, NEFH, NPR3, PDE4D, PFKFB3, PPP2R1A, PRICKLE1, PRKAR2A, PYCARD, RAB14, RAB29, RASSF2, RBM14, RGS4, RIC8B, RPRD1B, RPTOR, SECTM1, SENP5, SFRP1, SH3GL3, SLC5A6, SRF, TFF3, TNFSF10, TNK1, TOMM7, TOPAZ1, TPRKB, TSPAN8, USP8, VAMP2, ZNF143

Column: NIHMS1554664-supplement-Sup_DataSet_4.xlsx-GO_PD_FB-Unnamed_93
Genes (73): ABCG5, ACOT12, ACVR1C, ANAPC10, ATP2A2, BHLHE40, CALM2, CAV2, CEBPG, CENPS-CORT, CEP76, CTSH, DEAF1, DSE, ECT2, EGR3, EOMES, EQTN, F2RL3, FGD5, FOXO3, GFRA2, GREM2, HAUS3, HDAC5, HERC6, HMGB1, HPGD, HSPA6, HTR2A, IFNB1, IL19, ING2, INPP5F, KIF24, LEF1, LNPEP, MARS1, MEIOB, METTL8, MYH15, MYH9, MZB1, NETO1, NFATC4, NMNAT2, NUP58, PADI2, PAM, PIK3CD, PLK2, PTEN, PTH1R, PTP4A1, RAB11FIP5, RAD23B, RCHY1, RPL26, SATB2, SEPTIN12, SERPINI2, SHANK3, SMAP1, STK3, TMEFF2, TNFAIP3, TOMM20L, TP53I3, TTK, TWF2, UBB, VEGFA, WNT5A

Column: NIHMS1554664-supplement-Sup_DataSet_4.xlsx-GO_PD_FB-Unnamed_94
Genes (70): ABCA8, ACADL, ACAP2, ACOT13, ADORA2A, ADPGK, BMPR2, CA3, CD55, CEP192, COL7A1, CSF1R, CSNK2A3, CST8, CTCFL, CYSTM1, DNAH17, DNM1, DPY19L2, DRC4, DTX3L, EFNA1, ENY2, ERN1, ETAA1, FGG, HAUS5, HERC5, ITGB1BP1, KIT, MAP4K1, MAPKAPK3, MARCHF8, NENF, NIN, NR4A3, NXF1, PC, PHLDB2, PML, POLR2G, PPP1CA, PRICKLE1, PRKAA2, PRKD1, PRLR, PRRT2, PTEN, RIPK2, RTEL1, SET, SHLD1, SLC23A1, SLC29A1, SMURF2, STK24, SUB1, TAGLN3, TAL1, TBX3, TCF23, TMBIM1, TNIP1, TNIP2, UBL5, USP4, UST, XCL1, YES1, ZMYND8

Column: NIHMS1554664-supplement-Sup_DataSet_4.xlsx-GO_PD_FB-Unnamed_95
Genes (69): ACVR2B, ALDH5A1, APOA1, B3GALT1, CCR3, CIB1, CLCF1, COPS5, CSTL1, CUL4A, DCDC2, DHTKD1, DOCK6, DPEP3, DUSP1, ECT2, ELAVL4, EPHA1, FANCC, FGB, FGF8, FGF9, GNAT1, GNG7, HK2, INS, KIF19, LGR5, LNPEP, LRTM1, MBTPS1, METTL23, MXI1, MYBL2, MYO10, MYO18A, NABP1, NLGN1, NR4A3, OTUD7A, PALM2AKAP2, PGAM2, PHOX2B, PIH1D1, PIK3R1, PLAU, PPP1R3B, PPWD1, PRKAR2A, PRPF6, PYGO2, SCYL2, SEMA4C, SENP2, SKIL, SLC13A5, SLC26A5, SMAD7, SREBF2, STC2, TLR9, TNFRSF10A, TP53INP1, TRIM44, TSSK6, TTK, USP22, UXS1, XCL2

Column: NIHMS1554664-supplement-Sup_DataSet_4.xlsx-GO_PD_FB-Unnamed_96
Genes (68): ABCD2, ACOT13, ADGRE5, AKT1, APOE, APPL2, ATAD5, BCCIP, BRD3, C9orf72, CACNA1A, CCL11, CISH, CLDN3, CNTF, CPEB4, CSF2, CSNK1D, CST11, DESI2, DGKQ, DMTN, EOMES, EPHA1, FAF1, FLT1, FOLR1, GMEB2, GNAI2, GNL3, GPER1, GRB2, IQGAP2, KIF20A, KPNA1, KYNU, LEFTY2, MCMDC2, MIB1, MYL6B, NEK4, NLGN1, NOD2, NOG, NPRL2, PDXK, PELI2, PHOSPHO1, PIH1D1, PLA2G1B, PRKAG1, PTEN, RAE1, RBM15, SERPINA1, SMAD5, SOCS2, SOX4, SP1, SPACA3, TAF12, TAOK2, TFAP2A, TGFB1, TGFB3, TIMM23B, TNFAIP3, TOPAZ1

Column: NIHMS1554664-supplement-Sup_DataSet_4.xlsx-GO_PD_FB-Unnamed_97
Genes (67): ANKRD1, B3GAT2, BCHE, C14orf39, CALCA, CCDC88A, CCL20, CD28, CDC37, CDC42SE2, CDKN2B, CEBPB, CEP131, CITED2, CPAP, CTDSP2, DNAJC19, DUSP4, EFNA4, EGFR, F12, F5, FAM162A, FBP1, FCER1G, GAP43, GDF7, GID4, GPR75, GRB2, GSN, GTF3C4, HK3, HMGB1, HSF1, IGFBP4, IK, INSR, KCNC2, MAD2L1, MAPK3, MYO18A, NCKAP1L, P2RY1, PBRM1, PCID2, PDCD5, PPARA, PRDM5, PYGO1, RERE, RGCC, RNF187, RTKN, SLC4A1AP, SLC6A3, SMAD9, SMC3, SNAPC5, SNX18, SPP1, SPR, TRIB3, TUBB1, USP45, VPS45, WNT5A

Column: NIHMS1554664-supplement-Sup_DataSet_4.xlsx-GO_PD_FB-Unnamed_98
Genes (69): ADAM15, ANAPC10, ANAPC11, BIRC6, BPTF, CAVIN1, CCL19, CCL22, CD8A, CDH2, CDKN2A, CORO1C, DBH, DHCR24, DNLZ, DYNC1H1, EGR1, ELANE, ELMOD3, ENTPD5, EPB41, EPHB4, ERBB4, ETV6, FDXR, FFAR3, GHR, GPI, GSN, HDGFL2, HES1, HEY1, HTR3A, IL1B, INPP5B, ITGB1, KATNAL1, KCNIP1, LAMB2, LPIN2, LRSAM1, MAPK8IP1, NFYB, PEX5L, PIK3R1, PKNOX1, PLD6, POMC, PPP2CA, PPP2R1A, PPP2R2D, PRDM15, PRDX5, PRKN, RABEPK, RBSN, SCAP, SERPINA12, SLC47A1, SLC60A2, SNIP1, SPEF1, STAMBP, STK25, TEK, THNSL2, TMEM129, TWF2, UBE2S

Column: NIHMS1554664-supplement-Sup_DataSet_4.xlsx-GO_PD_FB-Unnamed_99
Genes (68): ACVR2B, ADAR, ADCY7, AEBP2, APAF1, ARHGAP35, ARK2C, ARL2BP, ATP5F1B, ATP8A1, BBC3, BCL2L12, BMI1, BMPR2, CCL17, CDK6, COX11, CTDNEP1, CTSB, DLGAP1, DNAH10, EEF2, EFNA4-EFNA3, ENO4, EPAS1, FES, FEZ1, GNL3, HIKESHI, HSPA9, KIF13A, KIF3B, LAX1, LEPROT, LRRC4C, MAPT, MEIOC, MGAT4D, MLLT3, MYD88, NF1, NR3C1, OBSCN, OTUD4, PARK7, PDC, PLA1A, POLR2L, PPEF2, PRDM7, PRKAA2, PTPN11, RAB3GAP1, RAD51C, RAF1, RBBP8, SCP2, SFXN5, SLC2A14, STAT1, TAGLN, TBX2, TNFRSF4, TSLP, UBE2E3, USP22, VIPR1, WNT9A

Column: NIHMS1554664-supplement-Sup_DataSet_4.xlsx-GO_PD_FB-Unnamed_100
Genes (69): ACVR1, ADIPOQ, AP3B1, ARHGDIB, ARSB, ASCL1, BAG3, CARD8, CBX2, CDC20B, CEACAM8, CFAP263, CFAP410, CLU, COP1, CTH, CXCL14, DUSP2, FIS1, FOXD1, GHSR, GJB2, GRB2, IFI6, IGF2, IL40, ING5, KCNJ11, KIAA0319, KPNB1, LAMTOR2, LCK, MAP3K3, MAPRE1, MBIP, MYO1C, MYOG, NDRG4, NFE2L2, NKTR, OGDHL, PIK3CG, PIP4K2A, POLR2A, PRNP, PSMF1, PTPN11, RAB5A, RELA, RHOC, RPL5, SLBP, SLC25A38, SLC60A1, SOS1, SPEM1, SPINK7, STAT3, SUPT20H, TAL1, TBCCD1, TKT, TM6SF2, TRIM16, TTN, UBB, UCHL5, WNT6, YEATS4

Column: NIHMS1554664-supplement-Sup_DataSet_4.xlsx-GO_PD_FB-Unnamed_101
Genes (68): ABCC4, ACVR1, ARL2BP, AXIN1, BAG4, BRF1, CAV1, CDC25C, CDK1, CDK20, CDKN2C, CDX2, CHMP4B, CPAP, CRYZ, DRC5, DTL, ECT2, EMP2, ERRFI1, FBXO31, GADD45A, GAP43, HDAC2, HOGA1, IFNA2, IFNG, IL13, IL9, INS, ITGB2, ITGB3, KIF13B, LEP, LIF, LONRF2, MIDN, MYO1E, OPRD1, PCCB, PELI3, PGAM2, PLG, PRKAR1A, PRPF8, PSMB2, PTCHD3, PTK2B, PTP4A2, PTPN11, RBMS3, RIPK1, RPS14, SERPINC1, SIAH3, SLC25A26, SLC35C1, SPTBN1, STAC3, TAF1L, TFPI2, TRAF2, TRIM44, TRIM58, VAV3, WLS, ZFHX3, ZIC1

Column: NIHMS1554664-supplement-Sup_DataSet_4.xlsx-GO_PD_FB-Unnamed_102
Genes (66): A3GALT2, ACADL, AMIGO1, ARL6IP5, ATF1, BECN1, BIRC6, BMP8B, BRAF, CAV1, CD93, CDK1, CEP76, CER1, CNIH2, CTCF, EIF6, FBP1, FBXW10, FBXW5, FIGLA, GHRL, GNG2, GOLGA2, GPD1, GPX1, HAO2, HDAC3, HTT, HYAL1, IFT38, INTS5, IRF8, LIMD1, MARCHF6, MPL, MYOD1, NCAPG, NCSTN, NECAB2, NOD1, NOTCH1, P2RX4, PAM16, PAN3, PCF11, PGP, PIK3CA, PKN1, PLAU, PPP1R9A, PRDX3, PTCH2, RAET1G, RAG2, RANBP2, RGS2, RPS6KA1, S100B, SASH1, SPPL2A, STK11, TRAPPC2B, UBE2N, VIL1, YES1

Column: NIHMS1554664-supplement-Sup_DataSet_4.xlsx-GO_PD_FB-Unnamed_103
Genes (65): APOD, ASH2L, BNIP3, CCL13, CD36, CEP192, CIB1, CNR2, CNTFR, CREB1, CRIPTO, CRYM, CSPG5, DDIT4, DNAJB6, E2F7, EXOSC6, FLVCR1, FMNL3, GHRH, HINFP, HIP1, HNRNPU, HSPB1, IFNA5, ING1, INS, KIF14, KMO, LANCL1, METTL3, MGMT, MYH4, NEXN, NKD2, NOD2, NR1I2, NRG1, PPARD, PPARGC1A, PPP1R8, PPP1R9A, PREX1, PTP4A3, PTPN11, PYCARD, RAP1B, RBPJL, RHOT1, RMDN2, RNF145, RORC, RPGRIP1L, SCARB2, SGF29, SIAH2, SIPA1L2, SP1, SPN, STK11, SV2A, SYT8, THOP1, TNFAIP6, VCP

Column: NIHMS1554664-supplement-Sup_DataSet_4.xlsx-GO_PD_FB-Unnamed_104
Genes (62): ABHD14B, ACADM, ALMS1, ANAPC15, ANGPT1, APOA1, ARPC5, ASAP1, BAP1, CCP110, CD14, CDKN1A, CNRIP1, CREB1, CSK, DHCR24, DOHH, DRD2, DUSP29, EZH2, F11R, FBLIM1, FICD, GPLD1, GRIN1, HTRA1, IFNA16, ITGB1BP1, ITLN1, KATNAL1, LARP6, LRP1, MYB, MYO15B, NCK1, NOD1, NXN, PARP10, PGM2L1, PHF21A, PLCB1, POR, PTGIS, PTPRB, RGS4, RMND5B, RSPO3, SEM1, SHC1, SIRT7, SNCA, SRC, STAT3, STAT5B, TLR9, TNKS, TRERF1, TRIP4, UNC5C, VPS33A, ZC3H8, ZPBP2

Column: NIHMS1554664-supplement-Sup_DataSet_4.xlsx-GO_PD_FB-Unnamed_105
Genes (62): ADIPOQ, ADORA2A, ALDOA, BBS2, BMI1, BMP4, CALM3, CASP3, CCN2, CCSAP, CDKN1B, CEP104, CSF1R, CTBP2, CTF1, DBF4B, EPB41, GNA13, GTF2F2, HEATR3, HES6, HMGCL, IGF2, INO80, KLHL3, KLHL32, KYNU, MAPK11, MAPKAP1, MICAL1, MIF, NFKBIB, NFKBIE, NNMT, NOTCH1, NR2E1, NUDT21, NUP62, P2RY1, PARD6A, PCOLCE, PDE4B, PDGFA, PDPN, PIGT, PRKAG2, PTPN1, RAB3GAP2, RIPK2, RNF213, S100A6, SCP2, SET, SOX4, SUZ12, TGIF2, TMOD4, TRH, TRIP4, TRPM4, UBR4, VPS37B

Column: NIHMS1554664-supplement-Sup_DataSet_4.xlsx-GO_PD_FB-Unnamed_106
Genes (62): ACTC1, ANKS1B, ARHGEF2, ARPC2, AXIN1, CABP1, CCDC136, CCR6, CCRL2, CDC42EP3, CDKN2D, CEP152, CITED2, DNAJC9, ENKUR, FBXO5, FEM1B, FERD3L, FOXO3, GALE, GNAT3, GPD1, GPR18, GTF2E2, H1-7, HYAL3, IL18, IL1B, INPP5F, ITGB1BP1, LRRC3, MINDY2, MTOR, NOG, NUPR1, ONECUT2, OPRD1, PCYOX1, PDLIM5, PELI3, PFKFB3, PRDM12, PRKCE, RELB, RNF44, RSL1D1, RUNX2, SAXO1, SCAMP2, SERPINE1, SHLD3, SLC22A3, SLC2A4, SOCS2, SPINT2, STAMBP, STK3, TAF7, TCF7L2, TEC, TGFB3, TGFBR1

Column: NIHMS1554664-supplement-Sup_DataSet_4.xlsx-GO_PD_FB-Unnamed_107
Genes (59): ARAP3, AVPI1, BSPH1, C1QTNF12, C5, CCL28, CCR2, CENPX, CHRNA6, COPB1, CSDC2, CSPP1, CSTA, CUL9, DDIT4, DLGAP3, EFNB2, EGLN3, GNG10, HAS2, IL1RAP, INPP5F, LATS2, LMNA, LTBP2, MAD2L2, MAP4K1, MKKS, NFE2L2, NUBP1, P3H1, PDXP, PGF, PIAS3, PINK1, PLPP4, POLE, PPP1R13L, PSMA1, PTCH1, PURB, RAD23A, RBPJ, RGS19, RNF217, RPL23, SERPINE2, SFXN1, SH3GL3, SLIT3, SMOC2, SOX9, SPTA1, TAF13, TAOK1, TGFBR2, TRIM36, UBE2C, ZYX

Column: NIHMS1554664-supplement-Sup_DataSet_4.xlsx-GO_PD_FB-Unnamed_108
Genes (59): ALKBH4, ARHGAP35, ASB15, BARHL1, BMP3, CCP110, CD68, CLTC, CRH, DBF4B, DIXDC1, DNAJC25-GNG10, FBXO2, FOXA2, GTF3C4, HIP1R, HMBOX1, INSR, MAP2K1, MAP7D1, MAPK8IP1, MTARC2, MTOR, NDRG1, NPY, NT5M, NUP35, PARK7, PCLO, PDHB, PELI1, PFKM, PLPP4, PLXNB1, PRKD2, PROZ, PTCH1, PTEN, RAC1, RBM4, RGSL1, RPS14, SHARPIN, SHROOM1, SPOCK2, SRF, SUZ12, TESK1, TGFB3, TLE5, TNFSF11, TRARG1, TRAT1, TTK, UBB, UBE2O, USP6, USPL1, ZP3

Column: NIHMS1554664-supplement-Sup_DataSet_4.xlsx-GO_PD_FB-Unnamed_109
Genes (59): ALDH6A1, ANG, ANGEL2, BMP6, CAMK2N1, CAMK2N2, CATSPER3, CDC20, DCTN6, DEPDC7, DLC1, DNMT3A, DRD1, ECE1, EDN3, FBXO25, FLRT3, FOXO1, GOT1, GTF2F1, H1-8, IL6, IRF3, JAM3, KMT5C, L3MBTL1, LYN, MAPT, MAX, MED26, MICALL2, NACC2, NEDD8, NPC1, P2RX1, PLPP6, PRKCE, PRL, PTEN, PTK2, RAB11A, RACGAP1, RAF1, RAPGEF1, RNF152, RPL5, SHISA7, SLC25A25, SLC35D1, SLC44A2, SRC, STAT3, TENT4A, TGFB1, TNFRSF10B, VEGFA, VPS11, ZC3H12A, ZNF675

Column: NIHMS1554664-supplement-Sup_DataSet_4.xlsx-GO_PD_FB-Unnamed_110
Genes (57): ADH6, ARHGEF10, ARIH2, B2M, BMP10, CCNE1, CDC25A, CEP152, CFL2, COQ6, CTH, CXCL13, CXCL6, DPPA3, DRD2, DYDC2, EPB42, FFAR3, FGF21, FLRT1, GATA4, GDF5, GTPBP4, HMGCL, IK, IRAK4, KLHL17, KRT8, LRRTM1, LSM1, MAX, NEK2, P2RY6, PER1, PGM2, PIWIL2, PPARG, PRKCD, PTK2B, RECK, SACM1L, SEMA5A, SFRP5, SH3GL1, SIGLEC9, TBC1D15, TCF7L1, TEK, TEKT5, TRAF3, TRPV2, TSPAN8, UBXN2A, UHRF2, WNT4, YWHAE, ZEB1

Column: NIHMS1554664-supplement-Sup_DataSet_4.xlsx-GO_PD_FB-Unnamed_111
Genes (57): ATP8B3, AVPR1A, BCCIP, BPGM, CASP9, CENPF, CRK, CSF2, CSTF3, DCXR, DUSP19, EGR1, EPB42, GDF6, GLMN, GOT1, GPSM2, HBEGF, IPO13, IRS2, JUNB, KLHL35, LEP, LRRK2, MAP3K3, MEN1, MPHOSPH8, MSX2, MTOR, MTR, NR4A2, PIK3CG, PILRB, PKNOX2, PLIN5, POLR2A, PPP1CB, PRKCG, PSME3, RAD50, RANBP3L, RELB, RP1, SHISA6, SIX1, SLC7A11, SNX27, SPACA7, SPINK4, TMOD4, UBE2N, URI1, VAX1, VPS45, VTN, WNT1, ZFP36

Column: NIHMS1554664-supplement-Sup_DataSet_4.xlsx-GO_PD_FB-Unnamed_112
Genes (56): ADORA2A, APAF1, APOA1, ARHGAP9, ATF4, AXL, BST2, C3, CABYR, CCDC61, CCNL1, CDC42EP5, CDKN2C, CHMP4C, CHUK, CRY2, CRYAB, DRD3, DYRK1B, ELP3, EP400, FFAR4, GSDME, HMGCL, ILK, KRT19, LAMTOR5, LMOD3, MACROH2A1, MAP3K8, MDP1, MYO1A, NKX6-2, NRG1, OTULIN, PARP10, PFKFB3, PIK3CA, PPP1CA, RHOB, RPL15, SH2D5, SHH, SIAH1, SIX1, SMAD9, SPARC, STAG1, STMN2, TLN1, TRIM36, TXNDC8, TYMS, UBE2C, USP29, WDR5

Column: NIHMS1554664-supplement-Sup_DataSet_4.xlsx-GO_PD_FB-Unnamed_113
Genes (57): ALDH6A1, ARID5B, ARSB, AURKC, B4GALT2, BIRC2, BPTF, CAT, CAV2, CEP295, CLOCK, CXCR4, DAPK3, DHFR2, DKK1, EDN2, EGR1, FABP9, FAN1, FGD2, GRIN1, H3C13, IFNA21, IL34, IRAG2, ITIH5, LILRB2, LMOD1, LONRF1, LRRK1, MAPK7, MYO5B, MYOD1, NCKAP1L, NGF, ODF1, OSTN, PDGFRB, PGK2, PIAS4, PIN1, PLXNB2, POT1, PPP1R3B, PPP3R1, PSMA1, PTK2B, SIAH2, SLC25A4, SPAG1, SPDYA, SRC, STAT3, SYK, TRIM21, UBA52, UBE2N

Column: NIHMS1554664-supplement-Sup_DataSet_4.xlsx-GO_PD_FB-Unnamed_114
Genes (57): ACVR2A, ADORA2A, AKR1A1, ARHGEF10, ARRB1, ATMIN, C1QTNF1, CAMK2N2, CAT, CCNY, CDK6, CEBPB, CEP57, CLASP2, CSN2, CSNK1G1, DNM3, DZIP3, E2F8, EDC3, EEF2, ELOC, ERF, FOXO1, GAPDH, GHRL, GNAI1, HNF1A, IDE, IL4, INPP5D, INSR, KLK8, LHFPL5, NELFA, NOD1, NOD2, NTRK2, P4HA1, PARP10, PI3, PKD2, PKN1, PPP2R2A, PREX1, PRKRIP1, SAXO1, SCGB3A1, SLC2A7, SMC4, TEX101, TSSK1B, TTC3, TYMS, UBE2V1, USPL1, WNT3A

Column: NIHMS1554664-supplement-Sup_DataSet_4.xlsx-GO_PD_FB-Unnamed_115
Genes (56): ACADS, ADGRE3, AHSP, ANTXR1, ARHGAP40, ATF4, BSG, CALR, CASP3, CCL24, CCNA1, CDK5RAP3, CXCL16, CXCR4, DKK2, DLGAP2, DMAP1, EPHA7, FBXL7, FCGR1A, FGF1, FMOD, GNAZ, HK1, IFT56, KCNIP2, KIF13B, LEP, LRRC4, LYN, MAP3K7, MAP4K2, MAPK14, MORF4L1, MYOZ3, NCKAP1L, NEK6, NOLC1, PIP4K2C, POU4F2, PPP1R3E, PRCP, PTK2, RABGEF1, RBKS, SEC14L1, SIAH2, SLC13A3, SLC19A2, SLC2A10, SLPI, SOX15, TUBB4A, WEE2, WNT5A, ZNF85

Column: NIHMS1554664-supplement-Sup_DataSet_4.xlsx-GO_PD_FB-Unnamed_116
Genes (55): ADORA2A, AJUBA, ATXN2L, AURKC, B4GALT6, BLOC1S1, BMP4, BPGM, CDKN2D, CEP41, CFL2, DBH, DDB2, DIAPH1, DNM3, DUSP3, ENPP1, EZH2, FEZF2, GNAQ, GRIA2, HRG, INHBA, KLF13, LDLR, LYZL4, MED7, MICAL1, MITF, P2RY1, PARP2, PERP, PGAM5, PINK1, PJA2, PTPN2, PTTG1IP, ROR2, RWDD3, SMAD3, SNRNP35, SP3, SP4, SPRED1, TLN2, TMEM163, TNFSF13, TRIP10, TRPC6, TUFM, UBE2G2, USP4, VPS4B, WFDC3, ZGLP1
